Paper: PMC8787101
Gene lists read by software from the paper's tables and supplementary files (Rummagene). Names were converted to human gene symbols, whatever the organism studied; row order is not kept.

Column: CTM2-12-e664-s001.docx-1-Gene_names
Caption: Subsequent analysis showed that lncRNA‐422 expression was significantly correlated with ages <60 years (Table **S1**)  Supporting Information  Click here for additional data file
Genes (23): ALYREF ANKRD66 C2CD3 DDX17 DISC1 DRC7 EDF1 EXOSC7 H1-10 H1-4 JUP PYGO2 RBM14 RBM4 RPA1 RPA2 RPS24 RPS7 SF3A2 SFPQ SSRP1 SWT1 TMEM101

Column: CTM2-12-e664-s001.docx-2-Symbol
Caption: Subsequent analysis showed that lncRNA‐422 expression was significantly correlated with ages <60 years (Table **S1**)  Supporting Information  Click here for additional data file
Genes (113): A1CF AADAT ABCG1 AFG2A AHCTF1 ANP32E APOBR ARHGAP11A ARL8A ASPM AUNIP B4GALT2 BRIX1 BUB1 CA1 CA4 CACYBP CCDC138 CCT3 CD177 CDC20 CEACAM1 CELSR2 CENPL CITED4 CKAP2L COA7 CSDE1 CTPS1 DAP3 DDX20 DHX9 DNTTIP2 DROSHA DUSP12 E2F3 EIF2AK2 EXO1 EXOSC10 EXOSC9 GLMN HDGF HERPUD1 HNRNPU INTS3 IPO9 ISG20L2 ITM2C IWS1 KIF14 LDHD LGALS9B LGALS9C LIN9 LRRC42 MCIDAS METTL13 MEX3A MRPL37 MSTO1 MUC20 NDUFS5 NTAN1 OTUD3 PABPC4 PARP1 PFDN2 PGM2 PIGZ PKP4 PLK4 PNPT1 POGK PPT1 PRCC PRRC2C PSME4 PYCR2 PYY R3HDM1 RBM15 RBMXL1 RFX5 SASS6 SCNN1B SDE2 SLC25A20 SLC41A1 SLC7A11 SNRPE SPRTN SSX2IP TACC3 TAF1A TBCE TBX10 THRAP3 TIMM17A TMEM72 TP53BP2 TPR TPSG1 TRPM6 TSPAN7 TTLL4 TXNDC11 UBAP2L UBQLN4 WDR75 ZBTB35 ZFP69B ZG16 ZNF695
